Paper: PMC13601833
Gene lists read by software from the paper's tables and supplementary files (Rummagene). Names were converted to human gene symbols, whatever the organism studied; row order is not kept.

Column: v1.xml-Table_1-Input_C1_C2_Dox-OFF_time_course
Genes (10): DHPS, FUBP3, HTRA1, PAN2, PHB2, PKIG, RASSF2, RHOBTB1, ST6GALNAC2, UBR7

Column: v1.xml-Table_1-Input_C3_C4_cell_size
Genes (10): CASP8AP2, CRADD, IPO11, KIF14, NRP2, PEPD, PPP1R15B, ROR1, SLC2A1, TCFL5

Column: v1.xml-Table_1-Unnamed_2
Genes (10): ASL, ATP6V0B, BID, EPHB4, FAM20B, GNAS, MAPK13, MCOLN1, MRPL19, TNFRSF21

Column: v1.xml-Table_1-Unnamed_3
Genes (10): ARG1, BLM, CLASRP, CTTN, DECR1, GRHPR, LYRM1, PMM2, PPIC, PPP2R3C

Column: v1.xml-Table_1-Unnamed_4
Genes (6): AGL, AKR1A1, GAS1, PHKG2, SLC11A2, VSIG1

Column: v1.xml-Table_1-Unnamed_5
Genes (10): AKR1A1, ATP6V0B, DAP, DLD, GNAS, PAN2, PHB2, TM9SF2, TNFRSF21, UGT2B28

Column: v1.xml-Table_1-Unnamed_6
Genes (10): AXIN1, CRELD2, DPF1, EPRS1, EZH1, NAA50, NBN, PGM1, PTPN5, SLC39A8
